Paper: PMC7725871
Source: Rummagene, which extracts columns of genes from supplementary tables. Genes are given as human symbols even where the study used another organism, and not in the table's order.

Column: fcvm-07-579036.nxml--Ligands
Caption: hypertrophy, TLR4 ligands play crucial roles in modulating inflammatory response by binding to TLR4 (**Table 1**)  Summary of the TLR4 signaling ligands in cardiac hypertrophy and cardiac remodelingHSP60HSP70HMGB1FibrinogenHSTenascin-CFFAAng IILPS
Genes (5): HMGB1, HSPA1A, HSPD1, IRF6, MAP3K14
